Paper: PMC9651603
Gene lists read by software from the paper's tables and supplementary files (Rummagene). Names were converted to human gene symbols, whatever the organism studied; row order is not kept.

Column: MGG3-10-e2046.nxml--Gene
Caption: analysis was performed in all patients as described before. The overall diagnostic yield was 5**2**  Genetic variantsKCNE1NDKCNQ1TNNT2LAMP2PRKAG2SCN5AMYH7DSPKCNH2FLNCMYL3
Genes (12): KCNE1, LAMP2, DSP, KCNH2, FLNC, PRKAG2, TNNT2, NDP, KCNQ1, SCN5A, MYL3, MYH7
